Paper: PMC3338928
Source: Rummagene, which extracts columns of genes from supplementary tables. Genes are given as human symbols even where the study used another organism, and not in the table's order.

Column: aws069.nxml--Family
Caption: people (20 males, 24 females, mean age at examination: 63.8 years) are summarized in **Table 1**  Summary of clinical and genetic data of 44 affected patients with SCA36F1F2F3F4F5F6F7F8F9F10
Genes (8): ATP5PF, F8, F5, F7, F3, F9, F2, F10
